Paper: PMC12789597
Source: Rummagene, which extracts columns of genes from supplementary tables. Genes are given as human symbols even where the study used another organism, and not in the table's order.

Column: 41467_2025_67021_MOESM7_ESM.xlsx-6C-Data
Genes (634): GBF1, GRIK4, LAMC1, CXXC1, NDUFV1, TBC1D16, SLC23A2, SHANK1, MEIS2, IRX6, ABLIM3, DLL1, SEC31A, SF3B1, IPPK, NMUR2, IFT88, METTL6, GPR107, EXOC2, TTLL8, APPBP2, NFX1, DAGLA, TTC14, COX19, LYZ, TIMM22, NUTF2, UBE3C, GRIK2, GRIK3, CKS1B, PRMT7, PLPBP, ATP1B1, TUBA3D, PITPNM1, PLPP3, KCNH1, UGCG, GLI2, CDC23, CUBN, IFT140, TTLL5, POTEI, SLC22A7, OCIAD1, FAR1, ULK1, SIK1, GFER, TCP11L2, ATXN2L, UGT2B11, NDUFA9, COL4A2, RIC1, SLC46A2, PORCN, UGT2B7, DPP6, PNP, CCT6B, SUOX, GPM6A, USP35, PIP5K1A, DLD, PLA2G15, RPAIN, TRPC5, MAF1, PRKAG1, GBA2, CCNT2, GALNTL6, LNPK, ESCO1, EIF2B4, CYB5A, BLZF1, MYLIP, SELENOI, BAG3, UGT2A1, NEURL4, TEKT3, PGAM5, CEP250, LITAF, GTF2F2, CTCFL, FAM13C, SLC7A6, EPS15L1, SCCPDH, KARS1, MKNK1, PDS5B, MRPL33, MOGAT2, TUBB4B, TUBA3C, VPS13B, DHX9, CLEC18C, UPF2, AQP4, MFSD8, RGPD1, UBE2A, EXOC1, SCARB1, PIGV, MMP12, VTA1, MADD, COPS4, MED7, USP9X, CNIH1, NOCT, CRYL1, CELF2, CTSD, MSRA, PPP1R3B, MTM1, CYP4F3, SANBR, MYCBP2, ZFAND5, FOCAD, MBOAT7, OCRL, WARS1, CYP3A4, SLCO4A1, PEDS1, COL4A4, STARD8, GATA5, SFT2D1, ATRN, ATP6V1G2, ARHGAP6, CELF1, COQ9, BDH1, PPP2R2D, ZDHHC17, DEPDC5, DHRS11, GNAQ, MED6, USP47, TMEM18, CROCC, MB21D2, HSPD1, C5, ERN1, EGFL7, CC2D2A, RWDD2A, AP3B1, ARSJ, PDZD8, TFCP2L1, TADA1, OXCT1, MAP2K4, TNK2, DHDH, COL4A6, ATP6V1G1, HSPA1B, BDP1, INPP5B, LARS2, FAM13B, SF3B3, DOCK7, SKOR2, PI4KA, PCYT1B, AARSD1, MMP26, ST13, ATP6V1F, TGIF1, EDEM2, HSDL1, RANBP2, RNF212, TUBB2A, MVD, ING3, NCOR1, MAST4, CCT5, LARS1, ATG12, AHCYL1, ALDH4A1, CACNA2D3, MEIS1, UGT2B28, UPF1, EIF3D, DHX57, RPH3A, SPTLC1, MOGAT1, CAPN15, TMED2, CIMAP1B, LRPPRC, TBCD, SIK2, ADA2, GALNT10, ATP11A, CASP2, UBAP2L, NUP107, MMP3, TBC1D25, PFN4, ATP2C1, ARSI, UGT2B15, AK3, SEC14L5, CCT2, POTEJ, SCD, MUC2, SALL3, KDM8, BCKDHB, BIRC6, KCNN1, MMP14, NRDE2, TRAPPC12, SIX2, VCL, HDDC3, PCK1, SLC7A8, HSD3B2, MMP17, CLEC18B, SPON1, MPV17L, PASK, SAV1, IGF2BP2, CERT1, ASCC2, CAMKK1, MMS22L, NIPA2, DNM1L, GGH, GLG1, MYO18A, RGN, SMG1, BLTP1, ACYP1, ATP6V0A4, TTLL6, HES2, DNLZ, SLC12A9, SLC46A1, DARS1, CINP, BICDL1, RNF2, PCNX3, TCERG1, CRISP2, CRISPLD2, EVA1C, UGGT2, NUP205, MMP27, UGT2B17, ANKLE2, HYCC1, APMAP, PDE8A, FKBP2, ABCB11, ABCB1, WDR3, MOCOS, SLC38A11, TSPAN31, PLRG1, GYS1, CHMP5, HSPE1, TOM1, LRRC56, SPARCL1, GULP1, MAST3, CWC22, SAAL1, ANXA11, FAM185A, DAZAP1, AK1, CSNK1G2, TATDN1, APP, CSNK1G1, MUC5AC, GTF2A1, PDE6D, CYP4V2, IPO4, HEXB, RAB36, DGAT2L6, HPGD, ERN2, PLCB3, KLHL17, VMA12, SHANK2, FBXW7, UBE2B, EPS15, DYNC1H1, CRISP1, PCYT1A, NUP93, ERMP1, MFSD11, AP2M1, TWSG1, PFDN2, SRBD1, HEXA, TMEM53, ACTG1, TSPAN13, RPA2, DIAPH3, R3HDML, ATF3, C7orf25, CCT7, XPNPEP2, CCDC174, GADD45B, CHI3L1, CCT8, TFCP2, IMPA2, FAM13A, CHDH, ELMO1, TBXAS1, TMEM129, ABCC10, CIMAP1A, BLTP3B, UBR3, GLIPR1, COPA, SRSF4, GRIK1, ITPR2, GRIK5, XRCC5, DMXL2, TSPAN6, PAM16, PMS2, SLC6A4, CCT4, TAF1L, PLCB1, WASHC1, ATP11B, ARID2, PLK1, ROS1, CIAPIN1, SIX1, DOCK8, DHX34, ISCA2, EIF2D, UGT2B10, DPP10, NPC2, PEBP1, ACY1, SLC3A1, LOXL2, C4A, NARS1, TBXA2R, MMP10, LRRC49, REM1, FARSB, VLDLR, ERP44, PTCD3, GLIPR1L2, HERC2, SPTBN5, EARS2, IPO11, GBA1, ITPKB, ASNSD1, TUBGCP2, GLIPR1L1, CTR9, ELAC2, MPP2, TDRD6, TPPP, GTPBP1, UGT3A2, SLC39A13, DOC2B, ANKLE1, GSTO1, NOSTRIN, ATP2C2, EML1, TPPP2, TOP3B, UBE2I, EFHC2, TBC1D23, AGL, INTS2, SMIM12, BLOC1S2, PDPR, PPP1R3C, CHST13, CRHBP, MAP3K9, FHOD3, PAPLN, FA2H, AASDH, CCT3, WDR6, WDR33, UGT8, XPNPEP1, ZDHHC8, ABT1, ACSBG1, TUBB4A, TGFBI, UGT2A3, GSTCD, RAB3GAP2, GTF3C1, AKR1B15, AKR1B10, APBA2, OARD1, CCDC149, ADAM10, WBP2, NKX2-2, SLC7A1, TMEM179, RUVBL2, TCP11L1, BRD8, COQ6, GUK1, KCNB1, LARP6, ALPP, SERHL2, DYNC1I2, DCAF5, GDA, MAST1, RYR2, TRIP13, UGT2B4, ATG14, TMEM70, PHOSPHO2, NATD1, C4B, MARCHF5, BTAF1, AWAT2, FAR2, PRMT1, MYORG, NOP58, TRAPPC9, NCOR2, CRYM, SMOX, CDC25A, DHODH, DPCD, OPN4, ATR, PRKAG2, MMP19, CLEC18A, MED12L, CFAP45, CLCN7, WDR44, WDR37, LIG3, EIF2B3, MRI1, UGT3A1, RTF2, AATF, RYR1, COG3, FABP5, SPTBN1, MYH10, VKORC1, SPOCK2, FAM135A, DTD1, SLC25A45, PI15, ACSBG2, EXOC4, QSOX2, ULK2, CYP3A5, MIA3, RSU1, NWD2, SERPINB4, PTPRB, AHR, CTBP2, EGFLAM, EML3, GPCPD1, ASMTL, G6PD, NMUR1, TPK1, CYP24A1, WDFY3, ESCO2, TSHR, PTGES2, DNAJB12, DYM, SLC25A20, MOB2, SPHK1, EML2, IFI30, AIFM3, RYR3, ATP11C, RHBDL3, TBCA, RDH11, ITPKC, UBA1, CCDC97, AHCYL2, SERPINI2, CYBRD1, TTLL12, APTX, CACNA2D4, IMPA1, UGT1A3, SLC30A1, FAM135B, TMED4, EFTUD2, LLGL2, CFAP58, INTS1, ZMAT5, TMEM67, DNAH9, TTC36, DGKZ, CRISP3, KLF8, EML4, CIMIP2B, ATP9B, DGKE, MFN1, ITPR3, TMEM63A, VIRMA, CAPSL, CIMAP1C, RREB1, HSP90AB1, FLT1, ABCG1, TMEM94, FLAD1, SFSWAP, PYROXD1, CRY1, KCNN3, HSPA1A, TPPP3, ARHGAP33, NAA25, GNA11

Column: 41467_2025_67021_MOESM7_ESM.xlsx-6C-Unnamed_1
Genes (572): ROS1, CES4A, SLC2A6, CTCFL, TMEM208, PI4KA, SRSF3, CHD3, PMS2, MBOAT7, PLPP3, PIGB, DDX54, ABT1, APTX, LAMC1, PLBD2, SKOR2, EDEM2, TOP3B, MPV17L, FAR2, PSMB7, ABCC9, PPP1R36, SLCO4A1, IPO4, SMOX, CS, FA2H, EML1, SLC7A8, GNS, LIPF, CFAP206, UGT3A2, KIAA0930, PLPBP, ARSI, MRPL28, GYS1, EML4, MINDY4, IMPA1, GFER, PLA2G12B, PRPF4, PTPRB, BTAF1, GRIK3, WDR33, PDPR, USP9X, WBP2, MOB2, ITPR2, IMPA2, IFT88, NUP210L, LIG3, CHI3L1, EIF3K, FAM13B, IARS1, ZNF706, METAP1, SLC36A2, TAMALIN, GPATCH11, RTF2, TRPC5, C5, PWP1, POTEJ, EXOSC2, TMEM181, UGT8, MOGAT2, GPCPD1, CDC5L, TFCP2L1, ASNSD1, GGH, SIAH1, C22orf39, NWD2, SLC36A4, MOGAT1, CRISP2, MYO3B, CALU, GADD45B, MLLT1, IPO13, CRISPLD2, BCCIP, NIM1K, TMEM18, GLI2, MRPL55, TMEM216, SF3B3, GLIPR1L1, CCDC149, EXOC4, HTRA2, EGFL7, TMEM39A, SPTLC1, ITPKB, WDR37, ZMPSTE24, GTPBP4, CFAP276, SANBR, UBAP2L, PRSS3, ZDHHC8, CAPN15, CC2D2A, AQR, GRIK5, TTC8, AASDH, TONSL, GRIK4, C7orf25, KEL, SLC46A2, RPH3A, KIF23, AXIN2, EGFLAM, TMEM80, ATP2C2, GPC6, LIPM, AIFM3, PER2, TSHR, CHMP5, TUBGCP2, ADAT1, KDM8, DGKE, ATXN10, SPHK1, ABCG1, ADA2, FKBP2, MIPEP, ZFAND5, AATF, PI15, CLEC18A, NMUR1, SLC71A1, UBE2W, WDR46, LIPN, WDR43, DYNC1H1, MAIP1, CDS1, PASK, GTF2F2, SF3A2, DGCR2, ALDH4A1, MTM1, HSBP1, ATP6V0E1, RSL24D1, WNT7B, DHDH, CHD5, SAAL1, CREBRF, CRYAB, VPS13B, TIAM2, EFHD2, CRHBP, FUT5, DTD1, FAM185A, PEDS1, MED7, NOL12, TRHR, CHDH, CYCS, DGAT2L6, MAST1, ALPL, MYO3A, XXYLT1, CXXC1, ATXN2L, VIRMA, UGT2B7, RREB1, CYP4F3, RBM39, PITPNM1, C4A, ELAC2, TTC14, CMC1, LITAF, ARSJ, CES1, HEXA, NOC3L, NOX5, MAB21L1, SMG1, ADSS2, HES2, GBA1, BDP1, WDR47, ELP1, MRPL23, ASMTL, AK3, NAA30, GALNTL6, EFHC2, TMEM94, PSMD7, SLC36A1, TIMCC, ALAS1, SIX1, TOM1, PIP5K1A, PAK3, SPEF1, IPO11, SLC10A5, PLA2G12A, GRIK1, CHST13, LIPA, UBE3C, MRPL51, BTD, CHIT1, DCAF13, EML2, SLC25A26, EIF1B, MRPL2, TMCO6, SLC44A3, SAP18, AP2M1, MMEL1, MRPS6, PFAS, BRD8, AWAT2, TTLL5, NPAS2, C4B, EIF2B4, CRYL1, MARS2, NRDC, PRICKLE3, ALPP, EMC2, SPTBN5, NFU1, REM1, ST13, CIB2, CYP4V2, MKLN1, INPP5B, TBC1D25, ABCC10, CDC23, UROS, MOCS1, VAMP2, GPC4, AQP4, LIPK, CNOT10, UGT2B10, BICDL1, UGT2A3, TMEM53, PAK1, MKNK1, ELAVL4, CTR9, KLHL17, NPC1, ORC2, PRDX6, ERMP1, SRSF7, DOC2B, PPP2R2D, MOCOS, ARR3, INO80, LIPJ, SPOCK2, PER1, EIF3J, MYO18A, PAM, XPNPEP1, R3HDML, SDHAF2, PIEZO1, DPH5, DNAH10, TUBB4B, TDRD6, KLF8, HERC2, HSPB2, SPARCL1, EEF1A2, DRC11, HDC, GLIPR1, MLLT3, FAR1, CRISP1, PLA2G15, FBXW7, RIC1, WARS1, MAST4, TADA1, EPS15, TBCD, ZBED1, ATP9B, INTS1, CCDC86, CYP3A4, UGT3A1, TMEM70, LRPPRC, HPGD, SERHL2, ADTRP, ADAM10, LARS1, AIG1, GPC1, CLEC18B, UTP4, NXF1, UGT2A1, POTEI, LDHA, SRBD1, SLC44A1, MYH10, TBXAS1, FUT4, SHPRH, MAP2K4, RWDD4, ELAVL2, DENND5B, CHD4, WDR48, UGT2B17, CRISP3, TRRAP, NOM1, CNGB3, ABRA, TMED4, PRCC, NOSTRIN, MYCBP2, MTHFD2L, LRRK1, SAG, EXOC1, COQ6, APRT, NUP205, NOCT, DDX49, OARD1, PRKCA, NOP56, EML3, HSPA1A, GLIPR1L2, PDE8A, IFI30, CTSD, ITPR3, NMUR2, IDH3A, PDE6D, SIK2, GULP1, UBE2A, ATP2C1, NT5E, TMEM9, LYRM2, SYN3, ATRN, ARHGAP33, TMEM67, KARS1, UBE2B, HSDL1, PER3, SLC7A2, DCAF5, SLC7A6, TTLL12, EARS2, CIMIP2B, TBL3, CACNA2D3, AP3B1, UPRT, MAB21L2, DOCK7, PALS1, DHRS11, PRKCG, RSU1, DMXL2, UTP23, RGPD1, CUBN, CACNA2D4, CLEC18C, SIK1, ALDH1L2, ATP6V1F, BDH1, AIMP2, EPS15L1, CKS1B, ABLIM3, RPS15A, UGGT2, NXF3, OCRL, ENOPH1, NUFIP1, PNO1, NOC4L, DLGAP4, GALNT10, LCTL, TFCP2, REXO5, SLC71A2, NPM3, DAGLA, RDH11, GTF3C1, DEPDC5, PHOSPHO2, SLC36A3, FIGNL1, FAM135B, POP1, PXMP2, SLC2A8, HTR1A, HYCC1, PRMT7, METTL6, GBF1, PRDM16, ADSS1, DOCK8, SEC31A, APP, CRY1, INPP1, UGT2B28, NAA20, DPCD, RASL11A, DKC1, GRIK2, DFFB, SAXO2, CNOT7, QPCT, SLC7A1, WDR89, FAM135A, EIF4E, PDS5B, TBXA2R, ARRB2, OCA2, MRPL22, DARS1, LYZ, PIEZO2, UGT2B11, SCARB1, FAM13C, OPN4, OSTC, TBC1D23, HEXB, WDR6, SLC26A11, EXOC2, HSPA1B, UGT1A3, FBXL7, WHRN, UGT2B15, ARHGAP6, XPNPEP2, ITPKC, PTGES2, FAM13A, COQ9, UGT2B4, CFAP45, PRSS16, SRP9, SLC25A40, MRPL32, RPAIN, PHKB, BEST1, SLC25A45, RPA2, CD63, CPB1, SUCLG2, TIPIN, IFT140, RANBP2, CHCHD10, ACTB, ARRB1, CARM1, HENMT1, MRPL33, IPPK, MAST3, MADD, OCIAD1, PSMC4, NDUFV1, SIX2, ING3, PEBP1, SPON1, DYNC1I2, MYORG, CDK5RAP3, POP7, EIF1

Column: 41467_2025_67021_MOESM7_ESM.xlsx-6C-Unnamed_2
Genes (316): RAB3GAP2, ATP6V1G1, CELF1, MMP10, CCT3, RYR3, FHOD3, PGAM5, GBA2, CELF2, CYB5A, CIMAP1A, COG3, CYP3A5, MUC2, MVD, GNA11, FLT1, RNF212, TSPAN13, PRKAG1, RWDD2A, GPM6A, GPR107, ATP11A, ATP11B, CINP, CSNK1G1, CROCC, RUVBL2, SHANK2, CCT7, CSNK1G2, SFSWAP, HSPD1, TSPAN6, UBA1, TRAPPC9, SRSF4, UGCG, FLAD1, CCNT2, AHCYL2, RYR1, BLTP1, ERN1, DYM, MB21D2, GSTO1, TPPP2, WDFY3, ANKLE1, PCK1, CDC25A, CAPSL, UPF2, GLG1, ZMAT5, TCERG1, MED12L, ANKLE2, DLD, TWSG1, HSP90AB1, AKR1B10, EIF2D, SLC38A11, NRDE2, MEIS1, PAPLN, BAG3, PCYT1B, FOCAD, EIF2B3, SLC23A2, ABCB1, MMP19, KCNN3, NCOR2, SEC14L5, IGF2BP2, TPPP3, FARSB, DGKZ, DNAH9, ATG12, CNIH1, VKORC1, MMP26, UPF1, CCT4, SLC22A7, TTLL8, QSOX2, LLGL2, ISCA2, CWC22, CIMAP1C, PLK1, IRX6, ACTG1, PAM16, LOXL2, SFT2D1, ATP11C, ZDHHC17, GTPBP1, SMIM12, SLC6A4, VMA12, HDDC3, PCYT1A, DAZAP1, WDR44, KCNN1, ESCO1, PIGV, CAMKK1, AK1, CCT6B, GATA5, CCT8, PFN4, DIAPH3, SLC39A13, SERPINI2, PORCN, MEIS2, TUBA3D, EFTUD2, GUK1, NARS1, TPPP, ACYP1, NCOR1, NEURL4, BLTP3B, SAV1, CFAP58, ACSBG2, TEKT3, ERP44, KCNB1, MMP27, ATF3, ARID2, TGIF1, TAF1L, MMP3, TMEM179, NATD1, SCD, RNF2, SLC12A9, USP47, TBC1D16, COL4A2, NKX2-2, COL4A4, FABP5, HSPE1, WDR3, INTS2, AHCYL1, DNAJB12, TTLL6, CIMAP1B, SERPINB4, DHODH, SLC30A1, APPBP2, TMEM63A, TNK2, WASHC1, TCP11L1, PTCD3, TUBB2A, DPP10, USP35, MYLIP, ATG14, PPP1R3B, MAF1, NIPA2, TUBA3C, CCT5, RGN, HSD3B2, LNPK, TSPAN31, MMP14, OXCT1, ATR, ATP6V1G2, CCDC174, UBR3, NDUFA9, NAA25, KCNH1, RAB36, DHX34, MFN1, STARD8, DNM1L, DHX9, NPC2, GDA, CLCN7, VTA1, VCL, ACSBG1, RYR2, XRCC5, NOP58, MAP3K9, NFX1, TRAPPC12, SLC46A1, G6PD, BIRC6, BLOC1S2, GTF2A1, CERT1, TMED2, RHBDL3, MMS22L, SHANK1, SLC3A1, PLRG1, ELMO1, BLZF1, LRRC49, CASP2, CRYM, MMP17, DHX57, TGFBI, AKR1B15, SPTBN1, SLC25A20, ULK1, TRIP13, DNLZ, COX19, NUP107, COL4A6, SF3B1, PDZD8, ATP6V0A4, COPA, GNAQ, PFDN2, SCCPDH, BCKDHB, ACY1, TBCA, SUOX, AGL, TUBB4A, EVA1C, MPP2, SALL3, MIA3, DPP6, CEP250, AHR, ULK2, ATP1B1, ESCO2, ASCC2, ANXA11, CIAPIN1, CCT2, ERN2, ABCB11, PLCB3, COPS4, MED6, PRMT1, MUC5AC, PLCB1, UBE2I, APBA2, NUTF2, VLDLR, MFSD11, PNP, SELENOI, PCNX3, APMAP, TMEM129, MSRA, TCP11L2, GSTCD, TPK1, MFSD8, EIF3D, TATDN1, DLL1, CYP24A1, LARP6, LARS2, CYBRD1, CCDC97, MARCHF5, PPP1R3C, CTBP2, LRRC56, PYROXD1, NUP93, MRI1, MMP12, TTC36, TIMM22, AARSD1, PRKAG2

Column: 41467_2025_67021_MOESM7_ESM.xlsx-6C-Unnamed_3
Genes (254): PIEZO1, CDK5RAP3, CHD4, LIPJ, SLC2A6, CNGB3, CYCS, SLC25A40, TIAM2, OCA2, MRPL32, ADSS2, GNS, UBE2W, NFU1, REXO5, CPB1, WDR43, SLC71A1, CFAP206, NXF1, ARR3, NXF3, MLLT3, ABCC9, DDX54, PRKCG, METAP1, PAK3, LCTL, CMC1, SLC44A3, BEST1, PER2, NUFIP1, TAMALIN, LIPA, EFHD2, TRRAP, C22orf39, PSMC4, SF3A2, ADAT1, DENND5B, CARM1, UPRT, PRDX6, AIMP2, NPM3, DKC1, SPEF1, SLC36A4, GPC6, WDR48, TMEM9, TTC8, PXMP2, SHPRH, FIGNL1, POP1, MTHFD2L, SDHAF2, LRRK1, TMCO6, PHKB, RSL24D1, MARS2, ZBED1, MYO3A, CNOT10, IPO13, PLA2G12A, POP7, ELP1, NOX5, FBXL7, SUCLG2, SLC71A2, TMEM39A, NPAS2, XXYLT1, TRHR, NOC3L, DNAH10, PLBD2, TMEM80, HSBP1, ZMPSTE24, NIM1K, ZNF706, SLC25A26, LIPM, SLC2A8, CALU, NOC4L, ARRB2, ALAS1, PSMD7, BCCIP, AQR, GPATCH11, DGCR2, UTP23, ARRB1, TIMCC, MRPL22, NOP56, QPCT, RBM39, IDH3A, SLC7A2, CES1, PRKCA, UTP4, MRPL55, EIF1B, CNOT7, BTD, TBL3, PER1, WDR47, MINDY4, MAB21L1, EIF3K, ATP6V0E1, KIF23, SLC26A11, KEL, ENOPH1, NT5E, RASL11A, INO80, PRPF4, SRP9, VAMP2, CDS1, WDR89, NOM1, TONSL, FUT5, ELAVL4, PRICKLE3, SLC10A5, INPP1, CIB2, PRDM16, PRCC, PSMB7, PAM, HENMT1, EXOSC2, ADTRP, MRPL51, TIPIN, OSTC, DPH5, PPP1R36, PNO1, DDX49, MRPS6, MRPL2, EEF1A2, RWDD4, LDHA, NOL12, MOCS1, PIEZO2, SLC36A3, SAXO2, MLLT1, NPC1, GPC1, WNT7B, CS, NRDC, SRSF3, HDC, LYRM2, MMEL1, RPS15A, SLC36A2, TMEM216, CFAP276, AIG1, CHCHD10, NAA30, GTPBP4, CRYAB, CCDC86, DLGAP4, TMEM181, ELAVL2, GPC4, ALPL, SAP18, EIF4E, LIPK, SLC44A1, HTR1A, SLC36A1, HSPB2, FUT4, CHD3, EMC2, DFFB, CHIT1, KIAA0930, LIPN, SYN3, NUP210L, LIPF, HTRA2, PRSS3, TMEM208, PIGB, ALDH1L2, MAIP1, CD63, CES4A, AXIN2, PWP1, MIPEP, CDC5L, DRC11, MYO3B, ORC2, NAA20, MRPL28, CHD5, EIF3J, ATXN10, MRPL23, EIF1, PAK1, ACTB, PFAS, SIAH1, CREBRF, PRSS16, ABRA, MKLN1, WHRN, SRSF7, IARS1, PLA2G12B, MAB21L2, DCAF13, APRT, SAG, ADSS1, WDR46, UROS, PER3, PALS1
